Paper: PMC12376089
Gene lists read by software from the paper's tables and supplementary files (Rummagene). Names were converted to human gene symbols, whatever the organism studied; row order is not kept.

Column: v1.xml-Table_2-Primary_human_Sertoli_cells
Genes (18): AKR1C4, AR, CLU, CYP11A1, CYP17A1, CYP19A1, FSHR, GATA1, HSD17B3, HSD3B1, INSL3, LHCGR, SOX9, SRD5A1, STAR, TFRC, TGFB1, WT1
